Paper: PMC3753631
Gene lists read by software from the paper's tables and supplementary files (Rummagene). Names were converted to human gene symbols, whatever the organism studied; row order is not kept.

Column: supp_gkt504_nar-00620-v-2013-File010.xlsx-Genes_frequently_mutated-Unnamed_1
Caption: Supplementary Data
Genes (7): ASCC3 CDH10 SCN2A EPHA5 ABCA12 CDC27 NF2

Column: supp_gkt504_Menendez_Dataset_1_p53_binding_sites_in_U2OS.xlsx-NT-Unnamed_11
Caption: Supplementary Data
Genes (117): VGF SRSF5 LIPC SHB MBOAT4 PPP1R35 ENPP2 GATAD1 CHCHD5 HPS4 ASAP1 SLC26A5 RAD51B LEPROTL1 TGIF1 PHLDB2 METTL4 TCF7L2 COL22A1 TRAPPC9 VPS13B VMP1 FRG1 UACA LRRC49 PREX1 PCBD2 NUDCD3 EIF2AK3 SCN8A PON2 TG SLC2A14 IRAG1 GABBR2 EMILIN2 PBK SLC25A13 BMS1 YPEL2 MYO18B PRKCA TRAM2 TRIM48 SPTB PNOC ZNF655 SDF2L1 ZNF395 ATP9A PALLD CD36 DENND3 FRMD6 WFDC3 AP1B1 ZC3H3 SARAF ZFP36L1 PALS1 ATXN7L1 ANKRD30BL NBPF9 TSPAN9 DNAJC27 PMEPA1 CDC27 ABL1 UPB1 ASB4 DAGLB INTS9 FER1L6 LRRC20 PDE3A SLC28A1 SAMD4A DLGAP1 VWF EXT1 NBPF1 ERC1 RBM25 CIDEA MYO1D TRIO RAB11A CSE1L PTPRM SMAD6 SLC8A1 SLCO5A1 TENM2 GTF2IRD1 PNPLA8 CDK12 HMBOX1 AFAP1 CACNA1C AGO2 PPEF2 MYLK PARD6G BTN2A1 FERMT2 STEAP2 TTC28 ANKRD12 BCL2L1 CTHRC1 MYOM1 MT-CO1 SNX8 BORCS5 GNAI1 KIF13B MAD1L1

Column: supp_gkt504_Menendez_Dataset_1_p53_binding_sites_in_U2OS.xlsx-DMSO-Unnamed_11
Caption: Supplementary Data
Genes (987): IFT54 CSMD3 PADI4 RAD51B HDAC9 ZSCAN9 FDXR THEM4 CACNA1C CPEB2 ZDHHC17 TSPAN9 PTPRD SERTAD1 ANK1 BTG1 RGS20 VPS41 PLSCR5 YBX3 PRAG1 RSBN1L RAPGEF1 POU2F2 DOCK5 THRAP3 TAOK1 AXL CLNS1A MAP3K9 BICD1 NF2 ATP6V0A4 ARPP19 RECK CCM2 DDB2 RFLNA MAPK4 DAB1 EFNA5 CEP135 ALX4 NKAIN4 CNIH3 BTBD9 TOP3B RHOBTB2 HHAT PEX2 ASB3 SLC12A7 RAPGEFL1 SYT8 ACAD9 ARMC2 TARBP1 TENM2 THSD7B CP ANKK1 TMEM229B ALDH3A1 ID1 FLNB SBF2 INTS1 CDC50A COMMD2 CHD9 LMNB1 RNF19A CPNE4 FA2H TCF12 MYO1E LITAF USP34 CRYBG3 CBFA2T2 LMNA TSKU GHR SORCS3 PPP4R1 MARCHF8 CD36 CLSTN2 PPFIBP1 RAD52 PTPRN2 NCKAP1 XPO1 SESN1 ELFN2 TOB2 STEAP2 BMP1 SPAG1 PALLD ADA PDGFC WDR75 CAVIN2 HAAO CALCR WDFY2 SEMA3E USP2 SYTL1 ERBB4 SLC44A3 ANK3 GAS6 LRMDA SH3PXD2A LTBP2 SNTB2 ARID3A KIAA1958 PRODH LYST FUT9 FERMT1 TRIM2 CCDC148 FRMD5 GPC1 MANBA GCNT3 FAM20B CYB561D1 LINGO2 SRSF8 PRKAG2 RNF185 KRT6A NEK10 CTNNA3 MYOF ADGRB2 MYRIP FOXP1 PLXNA2 MOB3A ADAMTS12 GALNT17 MTCL2 RHBDF2 DPH6 TM7SF3 RHOC CRYBG2 MAP3K20 BMP5 ZNF335 TNFSF8 NTM MOB3B BBS9 CHODL CDKAL1 DDIT4 TMEM183A DDX1 RRAD PEX5L BMP7 DHRS3 AKAP6 P4HB GARNL3 FBLN1 FES MRPL1 MDM2 KAZN KCNN3 SLC39A11 HEPHL1 SCIN ZC3H6 DSG3 OCIAD1 NAT10 EXD3 IP6K3 ATR TMEM131 NAMPT GPC6 COX7A2 RRM2B NUPR1 TMEM217 SMOC1 EML2 PAX5 NFU1 CLMN WDFY1 ZNF79 ULK4 ABCC9 VWA8 KCMF1 CATSPERG BASP1 CRKL PADI1 SACS PRIM2 FHL2 LAMA3 FAM13C GSN RBFOX3 STARD9 SEMA3C FANK1 MYO16 TRIM38 APOBEC3H PHACTR1 KRT17 TSGA10 NGF UBE2L6 SDK1 UBTD1 RTN4 CERS5 MSGN1 MMP2 EXOC1 CDH23 FOXK1 SESN2 DLEU7 THSD4 EIF4G3 PCNX1 GALNT15 INA ACTN1 BCL2L1 CRYL1 EPHA5 SLC26A7 SGCZ KCNH5 SCAND1 LAMA2 PCNA ALDH1A3 ZP3 LRRC1 FNDC1 NMT2 CLUL1 ABL1 SLC5A1 GSE1 NAV2 EYA2 EDIL3 TJP1 NR6A1 MACROD2 FOXN3 RFC3 RBM19 VAV2 VPS36 FRYL NEGR1 TNFAIP8 NSD1 TCERG1L TIMP2 SAC3D1 HEXB CMTM7 RPL31 TAB2 GLI2 AK3 PIK3C2G PTPRO AOPEP CYRIA FHIT TIAM1 ELK3 VWA2 SCN4B CRISPLD2 CRACDL ARHGAP15 NDUFS5 MRPL13 HEXIM1 SHB MND1 MAPK9 PRKAB1 GALNT11 ITGA9 TPST2 RIN1 PER2 TONSL BTG2 CPEB4 MAG YWHAZ GPC3 PDSS2 CFAP144 FZD1 CSMD1 GRIK4 PLK3 CARD11 SRC AEN CDC42BPB CELSR1 NUF2 CACNA2D3 TTC28 ZKSCAN8 NR1I2 RARS1 IGFBP7 CCNG1 ALKAL1 GADD45A ATP9A KRT80 CACNA1E TTF2 HTR3A GUF1 LEMD3 ZMAT3 PLD5 ANKFN1 PI4K2A AAAS VANGL2 EBF1 PNLIPRP2 MYEOV PLXNA4 SLC2A13 ADCY8 EBI3 FOXM1 NAV3 HROB SUGCT NINJ1 UTRN DNAJB12 SMCHD1 CAAP1 GUCY1A2 FRMPD2 RCC2 CPNE1 PHF14 NOS1AP PRICKLE2 ALCAM RORA PLPP4 RAP2B TSPEAR FOSL1 ANKRD30BL CDC42BPG IRF1 TTC12 SNX7 IL21R TMC1 BOD1 PDE2A DSE NECTIN1 NCKAP5 REV3L GRAMD1B PHF21B CEP85L ARNT2 RSPH9 SLC9A9 ADNP2 CCDC30 SLC7A6 GNAI1 ABCC3 CERS6 GLRA1 KAT2B EXOC2 GDF15 EPHA4 LIF MIS18BP1 CD109 GNA14 RALA AFAP1L1 COL27A1 SART1 KCTD16 NHS RBMS1 LSG1 PLEK2 MED4 S100A2 KALRN SLC12A4 RBPJ XKR4 PARD6G FUCA1 PMAIP1 EDA2R MARCHF10 TNRC18 GCC2 CFTR IZUMO1R SYTL3 PHLDA3 KCTD1 ARHGAP5 SH3RF3 CPA5 SLC16A10 APCDD1L EGFLAM GASK1B CDC42EP3 AADACL4 CEP250 HES1 ABCA12 PLCG2 MAPK8 H2AZ2 NXN PGPEP1 COLEC12 RIMS2 RPTOR EPB41 PTPN12 RPS27L PTCH1 IL1RAPL2 CPE ZBED11 RGMA HECW1 NFATC3 THBS2 EPC2 TNFRSF1B MYOM1 SORCS2 BBC3 CHLSN CAB39 HMGA2 CUEDC1 TMCC1 TFIP11 DDAH1 SCRIB TPD52 SHROOM1 SLC30A1 INPP5B PKIA AGPS FCAMR CHST6 HCRTR2 GPR39 IFT74 PPP1R37 JRK DIAPH1 ARHGEF3 RBPMS2 BHLHE40 PTPRB WDR25 KIF20B CELA3B PHACTR4 SYNM CRPPA OR1N2 RFX7 RTN1 ZDHHC14 NEDD9 ARMH3 PHF20 SH2B2 EDN2 BNC2 MAD1L1 MAGI2 PSCA NF1 JAG1 PCARE MID1 SLC35D2 TANC2 KIAA1217 PLD1 NCOR2 TRPM8 ATP11A LGR6 STEAP4 MIER1 KATNIP CCDC18 C1QTNF12 DNAJC5B DCP1B AKNAD1 ZBTB14 PMPCB ZBTB7C WRN GMPR FAF1 KLHL29 PLLP SYCP2L NFIC NSMCE2 AHDC1 TIGAR GNG7 ABLIM2 TPO ABCB6 SYNE2 ANKRD11 HS6ST2 BMPER CFAP251 SLC6A6 ATL1 PIP5K1B STAT6 ZEB2 CUL3 SHOC1 ARID5B PGF MAP4K4 GREB1 IL19 ATF3 CLIC6 TMPRSS7 PARD3 KMT5C TREML2 LRRC28 IRF2BP2 ALOX5 MYO3B EFCAB5 UNC5B SUSD6 ME3 HDAC7 IL12RB2 CFAP20DC CAPN2 ZNF337 KPNA1 BTG3 CLEC2A GALK2 PTPRM SLC2A1 ZFYVE16 FANCC CCDC60 MICAL2 SDC4 TMOD3 GAB3 KCNIP4 ZC3H8 EXD2 HTT INKA2 IGF2BP2 GALNTL6 CDKN1A IRAG1 VPS52 MAP3K4 SRGAP3 E2F7 PPP6R1 EPS8L2 NFYC ATG4A PCNX2 ARID3B CHD2 PLCD3 COPS4 PPARGC1B CDH11 CCDC90B CCDC158 MAT2A TRAM2 BMS1 HSD17B3 HMBOX1 PADI2 ARHGAP22 STX16 NOL4L SFSWAP TTC7B SAP30BP FOSL2 ZNF577 FXYD3 NRXN3 PANK1 TNFRSF10B EHF TOX CACHD1 ZBTB7B GPX1 PDE4C WNK1 MDM4 BABAM2 EMP1 NDUFAF1 SPTB EPHB2 TMEM14C SDK2 OC90 MTA2 OSBPL10 TRPV4 GALNT7 RBBP5 ITGAM POU6F2 MAP3K1 ADGRL3 BLOC1S2 SEPTIN9 VPS13B NOTCH2 NYAP2 SFMBT2 AURKAIP1 FCHO2 FAM162A CSF1 PTP4A1 IGF1R KMT5B SMG8 ANKUB1 NOTCH1 TCF7L2 KDM1A RORB F2R DENND1A KDM6A KHDRBS2 TMEM163 RNF121 SYNE1 NRG3 CCDC88A CMIP NT5DC3 BCAS3 NLRP8 SIRT1 PYROXD1 SRA1 LIPC LRRIQ3 KRT75 TUBGCP6 PIK3C2A CACNA2D1 CCDC85A DCAF5 CEL PIEZO2 BAX STEAP3 TNNT2 CALN1 PIDD1 RABGGTA DERA HSF2BP RMDN2 DAPK1 USP30 DNER GOPC POLR2C CEP68 SVEP1 RBM39 LRRC4C PRKCE FBXO22 MAPK10 XXYLT1 SNRPN FAM133B NNMT PPL FRY OR5T1 PRR5 CNTNAP2 NTPCR PARVA PCED1B CYCS TGFBI ERCC6L2 ATP2A2 SNX29 UBC TEX9 EPHA2 NTRK2 SMARCA1 CEP112 PTPRU ZNRF3 TSPAN11 PIAS3 DNAJB2 RAD54L2 FAH MAD2L1BP GMDS C9orf85 TRIM5 RBM43 ABCB9 MYO1A TPK1 KIF26B HPSE2 KCNJ12 TRAM1 FGGY STON2 CDH8 TRAF4 ACAD11 SLC9A1 TMEM132D KTN1 DLC1 PCNP WFS1 ADORA2B HMCN1 ITGA2 C10orf88 MGLL SEC13 GABRE EHD4 BIRC6 TMEM181 OSBPL9 VWCE ESR1 KITLG GOLPH3 GOLGA4 VCPKMT CDC25C ASTN2 ATCAY OSGEPL1 SMYD3 HERPUD2 PMEPA1 SULF2 ANKRD45 TCP11L1 SCHIP1 ZMIZ1 FBXW7 TANGO6 XKR7 NDUFAF5 CDH13 PTPN14 RILPL1 DDR1 CCDC170 METTL15 TMEM222 AKAP9 FRMD4A ANXA2 FER1L6 HOOK2 CAMK2D ZHX2 LAPTM5 USP9X ENO1 COL4A6 HERC5 TOX3 FAT1 RIMKLB TRAPPC9 NEO1 ZCCHC2 CA10 EMILIN2 PPP4R3A SMARCB1 STK11 PACRG LRATD1 SH3TC2 CANT1 CDH18 WHRN ZPLD1 ATOH8 CITED2 STK4 RGS6 HTR4 AHRR MACF1 AGBL5 C8orf34 UQCC1 PRDM1 KBTBD2 PRPF40A SDHAF3 NDUFS6 RPS19 PLEKHF1 HNRNPUL1 MSI2 EXT1 MAST4 PCBP2 OSBPL3 ZNF491 KCNMA1 JADE3 TUBB6 FAM135B IDO2 DLG1 ZNF404 ZC3H7A IRF2BPL ADCY2 NRG1 USP49 RPS7 ASIC2 GBE1 HES2 PON3 ELAVL2 TAFA2 PLAU MIDEAS STAU2 EEA1 LRIG3 ZNF365 TBC1D22A FGD3 FRMPD4 INTS14 SHANK2 FSTL5 PARD3B SEMA6A GPR107 LASP1 SH2D4B COQ4 DHRS2 GPHN CDC14A COBLL1 DLG5 VGLL4 TLE1 RUFY3 PSTPIP2 HYDIN ZNF219 MTFMT ASCC3 PIP5K1A ZNF33B PPM1D PRUNE2 KCNC2 LDLRAD3 PLK2 DMTF1 RUNX1 CRIM1 PDGFRB PANK2 KCNH8 LGTN PPP1R14C RARA C2CD3 CPA2 LDLRAD4 TRIM55 RFX3 PRMT3 CALD1 DRAM1 ISM1 POT1 ANKRD31 HIKESHI SLC20A1 TGFB2 EIF1B SLC25A21 LIMK2 SVIL LGALS7 SHROOM3 QTMAN RAB31 RTP3 OXCT1 SFXN5 DLG2 BAZ2B SUSD1 ODAD2 DNAJC9 APBB2

Column: supp_gkt504_Menendez_Dataset_1_p53_binding_sites_in_U2OS.xlsx-DXR-Unnamed_11
Caption: Supplementary Data
Genes (947): REV3L ATG13 IRAG2 PCNX1 SYT8 CYP4F2 CDKN1A SORCS2 EGFLAM NOS1AP CCDC170 ATP2A1 KATNIP KCNQ3 FLRT2 PLEKHM3 ADORA2B PLK2 ZBTB5 KIF26B SULF2 ME3 ADCY2 MARCHF11 TMEM217 NRP2 NTM PARN RGS7 TPD52 PCARE CLDN1 NSMCE2 HTRA1 VPS52 PIK3C2A TMEM229B TRAF4 FAM13C PTPRN2 MGRN1 MAP4K3 KDM6A IZUMO1R NOTCH2 SPOCK1 CBFA2T2 STAT6 KRT17 BAZ1A ANKRD30BL SNX19 PPM1D PNKD FAT1 CRPPA PHF21B JADE3 AP5M1 AFF3 BICD1 ANXA2 CCDC33 NEO1 SLC12A7 IVL GLCCI1 PTN ADGRL3 CCN4 TANGO6 FRY MARCO CST5 HEXB CSMD1 GPC1 PRR5 TAB3 CEP250 CELA3B MOB3A ESRRB PPP1R12B C10orf88 METTL22 PLD5 CDC42BPB COL9A3 C6orf58 PARD6G CPNE4 MAGI2 CTPS1 PDE10A MAP2K6 MICAL2 MAP3K1 GNG7 BCAS4 GIPC2 DRD2 VWCE PTPRU NBPF1 KALRN DGKZ ZMIZ2 MSI2 PDE2A THSD4 RIC3 CAMK2D DUSP11 MTCL2 RCC2 ZBTB8A MOV10 FBXW7 RPTOR MYO1A ADGRB2 USP9X CCDC85A PON3 SNX29 RECK IDO2 TBC1D22A IGFL2 SIPA1L3 SIPA1L1 PPP4R3A ARHGAP22 CEP112 DCAKD KLHL29 DDIT4 KCNN4 BDP1 CROCC FGD3 GDF15 PCBD2 CDHR3 FNDC7 ACSF3 PGPEP1 PAK4 CCDC148 NRXN1 NRG3 SAP30BP ZNF341 IL22RA1 APOBEC3C CFAP20DC CNOT6 GSR KCNK2 PDGFC C9orf85 IGDCC4 KMT5B ANKRD18B PSMD9 STEAP3 ITGA9 LITAF PTPN14 PGF IGLL5 IFT74 NYAP2 TRAM1 NXNL1 SLC28A1 EPHA2 MIPEP KCNB2 ZCCHC2 PHLDA3 TPK1 ZNF491 ASIC2 ADSL CUEDC1 PKN2 FSTL5 TLL1 BTBD9 HIKESHI SLC12A4 PTPRB PLCD3 MTA2 RPS27L ZFYVE16 RUNX1 GADD45A GUCY1A2 RRAD TSNARE1 SUSD6 RAPGEF1 MCHR1 GAS6 PADI4 USP34 VAPA TSPAN1 HYDIN MYBL1 THRB SLC38A10 KEL ZFP64 MDM4 NEGR1 HES2 SEMA3B LRMDA TMEM183A CSMD3 SLC44A5 IL9R ALKAL1 SLC44A3 MAP2 FUT9 TEP1 FCAMR TSPAN14 CYP4F3 GALNT11 VDR IP6K3 NASP PPARGC1B CCNG1 CLASP1 SH2D4B CTBP2 CDC42BPG HHAT MARCHF10 TRPV4 PLCB1 GPX1 MMAA LGALS7 DDB1 PLXNA4 CACNA2D4 ASCC3 MYH9 ADGRB3 TRERF1 RGS20 COG3 MYO10 GASK1B FAM186A SMARCB1 FANCC RHOBTB2 BCKDHB ITGA3 C2CD3 SRC SYTL3 GNA14 FNTB TOX RALY MARCHF7 CA12 PEX5L SRSF8 CDC14A DLEU7 ODAD2 SESN1 CCM2 CUX2 DAB1 CDIP1 RIPOR2 PTP4A1 SEMA3E ABCB9 LYST CASZ1 EEA1 ISM1 DDR1 SORBS1 SBF2 ANK3 TMEM181 APOBEC3H TRAPPC9 KHDRBS2 SEMA5B ATXN3 RHOC VWA8 PLSCR5 MUC6 KCTD1 CERS6 SVEP1 TCF12 ARHGAP26 RANBP10 CACNA1E CARD6 IL19 QTMAN P3H2 ATP9A PREP GSK3B SMOC1 FAM174B NNMT CAPZA1 SDCCAG8 CDC42EP3 JAG1 NAV3 FOXJ3 TENM4 ETV6 PARD3B RARA RBPMS2 SLC38A9 VWC2 OSBPL3 CMTM7 PANK2 PHACTR1 CDC27 GPC6 LRRIQ3 CHN2 KCNJ12 XPNPEP3 UTRN INSR SUSD1 PCNX2 MYOM1 CPN1 COL25A1 ELFN2 SNX12 ESYT2 DYRK3 PUM1 CLSTN2 PCNP ZBTB7C SEPTIN9 ADNP2 PNLIPRP2 KRCC1 BAX WNK1 EBI3 KAT2B ASB3 IGF1R CD36 NBPF9 BRD4 TMPRSS7 CLIC6 ESR1 STARD9 GALNT17 BTG1 BBC3 HDAC9 CHD9 NFATC2 MOB3B DLG5 ADCY8 THSD7B TNFRSF1B ZDHHC14 RBM19 TSPEAR PPP1R37 IRF2 LRATD1 CPEB4 XKR3 FXYD3 GABRB3 TMT1A FAM135B MYO3B COX7A2 ANKRD45 PDGFRB BTG2 TTC12 CHRNA3 PRIM2 CR1L PPM1E NRXN3 TNFSF8 TUBA4B SPIRE1 PDLIM1 TAFA2 NRDC SDC4 CDKAL1 APPBP2 COBLL1 AAK1 SDK2 GALNTL6 MRPS27 CFAP144 SHROOM3 MAP4K4 ALOX5 IL23R KDSR KRT80 PTPRO VPS13B NUPR1 CEP85L PACRG ABL1 PPP2CB LCT TM7SF3 CARD11 RUVBL1 FCHO2 MAPK9 DCDC1 PPL RRM2B HDAC5 CHD2 AKAP6 NOTCH1 DCP1B MYO1E FAF1 GARNL3 ARPP19 NR6A1 RTN1 TRIM38 PCNA FOXK1 SNRPN PGM5 PRKCE MYRIP ARHGEF1 RAP2B MYO16 TMX1 USP2 USP48 CDC25C FA2H GSG1L FHL2 WDFY2 TCF7L2 ATOSA ARMC2 SDHAF3 ANKK1 CDC20B SMC1A PRDM1 PRICKLE2 AKAP9 KSR2 PPP1R3C KCTD16 VTI1A KCNH7 PITPNB CTNNA3 CELF2 KCNH8 ZPLD1 KDM4B GALNT18 BCL2L1 PSTPIP2 NHS PARD6B GPC3 RD3 TJP1 NKAIN4 DNAJB2 CAMK2B KCNU1 AGAP1 APBB2 CHRM2 E2F7 GNAI1 LMNA TSGA10 ARNT2 TMEM117 IGF2BP2 TBC1D22B GMPR TIMM9 TEX9 TIPE3 TMEM14C SYNE2 BBS9 TLR3 ALDH1L1 POU2F2 KIF5C RBM39 TLE1 RNF216 MACROD2 PTPRF TNFAIP8 MAST2 TCP11L1 ITGA2 FAM107B SYNE1 MMP2 SFMBT2 CACNA1C SVIL VANGL2 PLPP3 GPR39 LAMC3 NCOA2 ANKRD11 ANKH LGR6 STK10 RHOBTB1 BLOC1S2 DLG2 F2R HS1BP3 OC90 MDM2 SEMA6A STAU2 FOSL2 TAB2 CCDC158 KPNA1 BMP7 NPC1L1 BMPER TCERG1L CERS5 DDB2 ENPP2 TARBP1 IGFBP7 DENND2C LAPTM5 EIF4G3 TANC2 GCC2 HROB SERPINE1 RFX3 LRRC28 PTPRM SLC25A21 SEC11C RALGAPA2 RNASE7 FANK1 CCDC18 SCAP RILPL1 ARHGEF3 DNAI1 AGO2 LIMK2 UBTD1 NF1 SLC6A6 CAB39 WRN AKR1A1 WDR43 MSRA SFN MAP3K20 WFS1 RORA ARMH3 PCSK2 DHRS2 AEN RUNX2 XDH UBE4B SSH1 FRMPD2 NINJ1 UBE2R2 MSGN1 METTL15 PRPF40A CALD1 MAFK SNX7 ZP3 CNTN5 DNER DERA AFAP1L1 PLXNA2 PRDM2 SYTL1 NCR3LG1 AXL USP36 IFT54 ANK1 MRPL13 GCNT3 CLUL1 IL1RAPL2 ADGRL2 RPS19 C1S THBS2 COBL CSF1 ZC3H8 XXYLT1 UQCC1 PAX5 ARHGEF18 SLC10A7 GABBR2 TIGAR KIAA0825 LRPPRC ZNF33B GNG12 BABAM2 GNB1L EFNA5 RGMA NCKAP5 EPHA6 ARHGAP1 PLXNA1 NMT2 SLC2A1 ACAD11 SCIN CMIP PTPRD NAV1 MANBA ATP2B2 ZNF561 USP49 LIF PDE3A CALN1 ZNF365 DHRS3 MLIP LINGO2 LOXL4 TP53 DENND5B SCN4B HS6ST2 NF2 FHIT LRP1 HPSE2 EDA2R STK11 RAPGEFL1 COL7A1 TSKU ITGAM PTBP3 HTT KITLG PANK1 HEPHL1 HSD17B3 ARID3A KCNIP4 SACS BNC2 LRIG3 CD44 ST6GALNAC5 MAST4 PPEF2 EML2 CATSPERG ACSL6 RBFOX3 UBALD1 SLC16A10 PLEKHF1 RSBN1L NXN SFXN2 LTBP1 EIF2AK4 UNC13B KIAA1958 SDK1 SSUH2 SLC18A1 RFC3 RCL1 CD163L1 MBD5 ARHGAP25 KAZN GREB1 PDSS2 TEAD1 NTRK2 GOLGB1 GALNT15 PPP2R3A EFCAB5 DSE TRIM55 ERBB4 PRKAG2 HAAO KCNC2 ANKFN1 NSD1 SIL1 CCDC60 GSN SHANK2 MINK1 NCK2 PDXK DDR2 OR1N2 KIAA1217 AK3 DPH6 NR1I2 SLC9A9 RNF121 NPHP1 NGF BTG3 PRKN SEL1L2 CDH13 PER2 VAV2 SLC5A1 BDH1 MED4 RASAL2 PARVA PRKAB1 CA10 ZNF608 PDE4C MAD1L1 GNA15 AMTN ATL1 CYP3A4 CYRIA TRIM48 CCDC30 CDH23 GAA WWOX MAPK8 ATP2A2 GPHN MAN1C1 MYO1D SLIT1 HSF2BP NDUFS6 PLCXD2 SLCO5A1 MYO5A COMMD1 FNDC1 PTPN12 YBX3 RCBTB1 RBPJ PLD1 SFSWAP CDH11 CFTR S100A2 BBS2 EYA1 AADACL4 UNK PCGF5 NAV2 TNFRSF10B TSPAN9 TPCN2 C8orf34 RTN4RL1 TREML2 SORCS3 TRIM5 CDC50A UCHL3 MID1 ELK3 ZBTB16 CEP68 KCNN3 BORCS5 C1QTNF12 SLC60A1 TMOD3 GOSR1 EMB ZNF696 ACYP2 CRIM1 CD109 FBXO22 SLC9A7 TONSL PLK3 TPO EDN2 FAM162A SLC2A12 ADA TNS3 ATXN7L3 PPP2R2A NFYC TRAK1 CSTA LRP5 CPE PHACTR4 FOXN3 CLHC1 SH3PXD2A NTPCR GHR EYA2 SMYD3 RBMS1 NECTIN1 ZNF219 SEMA4D FAM20B ZNF605 SEZ6L FOXP1 ZMAT3 RAB40C ELAVL2 FUCA1 PLCB4 PCED1B OSBP2 DNM3 TMEM163 RANGAP1 FRMD4A RNF185 ABTB3 AMZ2 PIEZO2 ATF3 SLC9A8 CLEC2A SLC7A6 HFM1 GPR107 PLCG2 RMDN2 CARMIL1 ATG4A RAD51B PHF14 SUGCT ARAP1 MAPKBP1 MRPL4 CHRM3 CPEB2 ALK MCC ZNRF3 CAPN2 ZNF235 PI4K2A ERCC6L2 LRRC27 AHDC1 SCHIP1 EAF2 NFATC3 ABLIM2 CFAP251 PRAG1 PIDD1 COL27A1 BCAS3 RGS6 PRMT3 ABCA12 TGFBI

Column: supp_gkt504_nar-00620-v-2013-File013.xlsx-Core5_common_binding_sites-Unnamed_7
Caption: Supplementary Data
Genes (217): KCTD1 SLC12A4 AXL GPC3 PTPRM FAM13C PHACTR4 GPX1 EYA2 VANGL2 RORA SCIN PTP4A1 BLOC1S2 ATF3 MMP2 SORCS3 TMEM183A RBMS1 PCARE DLEU7 KALRN DDB2 FAM162A TMEM217 PI4K2A PPP4R3A PLK3 SDHAF3 RPS19 GNAI1 WFS1 CLIC6 SHANK2 BTG1 CFAP20DC ARHGAP22 DLG5 ANKK1 CALN1 DLG2 LIMK2 PLXNA2 KITLG HDAC9 ZNRF3 CDC42BPG MSGN1 AKAP6 ASIC2 PHLDA3 ITGAM TM7SF3 SLC16A10 RGS20 CAPN2 HEXB SUGCT MAP3K20 CDKN1A FRMPD2 TMEM14C RBPMS2 EPHA2 MDM2 NF2 NTRK2 PLK2 PPM1D SRSF8 GPC1 RTN1 GPR39 NEGR1 PDE4C DERA PGF LGALS7 TPO RNF121 C1QTNF12 CELA3B EDN2 NR1I2 NGF TRPV4 RAP2B NAV2 ARHGEF3 CMTM7 STK11 SYNE1 TONSL DHRS3 KLHL29 TAFA2 STEAP3 NTPCR DHRS2 NTM CCNG1 ELFN2 NFATC3 AEN CLUL1 ADGRL3 CDH11 REV3L PRDM1 CRPPA ADGRB2 PCNA NINJ1 SNRPN GADD45A CDH13 XXYLT1 EDA2R EML2 CERS5 ZNF33B FOXN3 GASK1B LMNA CERS6 APBB2 FHL2 OSBPL3 BAX TSPEAR ASCC3 TPD52 BCL2L1 CHD9 PEX5L ANK1 HROB CCDC60 NKAIN4 BNC2 TRIM55 CCDC170 JADE3 ASB3 SBF2 NEO1 AADACL4 UQCC1 F2R FBXO22 ZNF219 DSE PTPN12 SEMA6A E2F7 TNFRSF10B RHOC LRATD1 ATP2A2 NHS TMEM229B RRM2B TRAF4 FBXW7 BBC3 HEPHL1 ZNF365 GCC2 KPNA1 CCDC30 LIF IGF2BP2 ARPP19 SESN1 ABLIM2 FUCA1 PLEKHF1 TEX9 CEP68 RRAD CEP250 TIGAR ADORA2B CA10 RNF185 ALKAL1 FAM20B THSD7B DCP1B ELAVL2 RHOBTB2 ATG4A KIAA1217 S100A2 PANK2 RCC2 CDC42EP3 CDC50A SYT8 GAS6 PLCG2 FCHO2 TRIM38 ZBTB7C TAB2 GPHN PSTPIP2 NECTIN1 PADI4 ANKRD11 HAAO PRR5 BTG2 NOTCH1 IL19 RPS27L PTPRU

Column: supp_gkt504_nar-00620-v-2013-File013.xlsx-Core_4_5_-_common_-_gene_exp-Core_4_Differentiallly_expressed_genes_in_all_conditions_DMSO_Doxo_Nutlin_Actinomycin_D_Etoposide
Caption: Supplementary Data
Genes (10): KITLG PLK3 FAM13C GPR87 TIGAR FUCA1 SESN1 BTG2 PADI4 GASK1B

Column: supp_gkt504_nar-00620-v-2013-File008.pdf-1-ACYP2
Caption: Supplementary Data
Genes (39): APEH NRP2 GADD45A FBXO22 CERS5 ATIC PCNA FBXW7 CDKN1A CPEB4 CDC27 BLOC1S2 SYTL1 DDX1 ARHGEF3 TMEM217 DYRK3 MRPL30 FXYD2 CYP3A7 EML2 PPM1D ZMAT3 RRM2B BCAR1 RPS19 NF2 EBI3 MDM2 BBC3 PLK3 SESN1 APOBEC3H DDB2 FAS INPP1 BAX APOBEC3C TP53INP1

Column: supp_gkt504_nar-00620-v-2013-File008.pdf-2-Gene
Caption: Supplementary Data
Genes (41): CDC27 APOBEC3H INPP1 CDKN1A TP53INP1 GAPDH DDX1 APOBEC3C ZMAT3 CYP3A7 CPEB4 PPM1D MDM2 NF2 ARHGEF3 BAX NRP2 EML2 EBI3 MRPL30 SESN1 FXYD2 GADD45A ACYP2 BLOC1S2 TMEM217 RRM2B FBXO22 FBXW7 RPS19 DDB2 SYTL1 DYRK3 APEH BCAR1 ATIC BBC3 PCNA MYOD1 CERS5 PLK3

Column: supp_gkt504_nar-00620-v-2013-File011.xlsx-VALIDATED-KNOWN_p53_targets-Unnamed_7
Caption: Supplementary Data
Genes (56): PPFIBP1 GNAI1 TLR3 PIDD1 EPHA2 RPS27L ATF3 RRAD PCDH7 FBXW7 SFN ASTN2 CYFIP2 CDKN1A TGFA BAX NAV3 MAD1L1 TNFRSF10B TAP1 TP53INP1 KITLG TNFAIP8 SESN1 XPC SEMA3B PRKAB1 GLS2 TP53I3 DDB2 ACTA1 DDR1 BTG2 MDM2 PLK3 TRIM22 RRM2B DUSP5 FAS TIGAR CD82 GADD45A SERPINB5 SERTAD1 PPM1D TRIAP1 BBC3 PTPRE ZMAT3 PSTPIP2 DRAM1 FDXR GDF15 GPX1 CDIP1 SERPINE1

Column: supp_gkt504_nar-00620-v-2013-File011.xlsx-NOVEL_p53_targets-Unnamed_7
Caption: Supplementary Data
Genes (211): NECTIN4 HSD17B3 NF2 PTP4A1 FGF1 SLC52A1 CCN2 ANKRD1 CRISPLD1 TAB3 FLRT2 CDH10 MICAL2 MIMS2 TSPAN11 RNF19B GPR87 CPE IL17RB INPP1 PRKAB2 RNASE7 ARHGEF3 RFTN1 DUSP14 AK3 PAPLN TSPAN10 PANK1 MCM5 MARCHF4 MAP3K20 SLC9A1 CSTA VWCE MAST4 TMEM68 EBI3 NLRP1 SEMA3E OLFML2A IVL TMEM100 TSKU EMP1 ASCC3 ANKRA2 TSGA10 PANK2 SLC12A4 GPHN CDC27 MARCHF11 ANKRD30BL SYTL1 GASK1B CYRIA CD44 CCP110 MYLK GLRX ICAM4 ADA PDE4C SCN4B CTHRC1 GPR137C PADI4 MAMDC4 AGAP1 BMP7 PRICKLE1 ITGA6 FOXD2 APOBEC3C TMEM200A MELK ITGA2 CCDC51 PGF BLCAP MID1 CCND2 PLCL2 FAM13C PTPRU NMU TRIML2 ABCA12 KLHL13 SUGCT PLEKHF1 CAVIN2 RASAL2 LMNB1 TM7SF3 SUSD6 CPEB2 ATAD2 ENC1 ADGRL3 ASPA TPD52 SULF2 CLDN1 TMBIM1 NTPCR NADSYN1 ISCU TAFA2 NEFL ZNF367 RGL1 DNMBP TIMM21 PPP1R3C KRT15 PDLIM1 FOXP1 IGFBP7 SLC25A45 PARD6G CERS5 COL13A1 C10orf88 ZBTB5 NEGR1 IP6K3 CSGALNACT1 IMPA2 FBXO22 BHLHE40 DHRS3 DGKA HLA-B LPXN CCDC90B HLA-C ARC SLC1A3 CPSF4 CMBL LAPTM5 ARSI GRHL3 CST5 DCLK1 ATG4A TMT1B RFX3 ZNF561 PDLIM4 DNAI3 MBOAT1 RSPO3 CORO2B CA12 SLC2A12 DOCK8 NOX4 ANXA4 ST6GALNAC3 FBXO32 SCN2A NCAPD2 ZNF608 KIF15 NKAIN4 MCC SP110 CES2 ARHGAP18 THSD7B ACYP2 TEX9 PLCXD2 FHL2 ALOX5 POLH PDE2A TRIM35 COL7A1 ACSL6 SLC16A10 BLOC1S2 GSK3B BTG1 SDC4 EPHA5 RAD51C RBPMS2 FUCA1 CPEB4 ST6GALNAC5 NINJ1 SCIN RTKN2 DYRK3 TRIM38 EPN3 LDLRAD4 PHACTR3 APBB2 INKA2 FOSL1 IGDCC4 SRSF8 RGMA ORAI3 BNC2 E2F8

Column: supp_gkt504_nar-00620-v-2013-File011.xlsx-COMMON_p53_targets-p53_direct_target_genes_from_Menendez_et_al_that_are_in_common_with
Caption: Supplementary Data
Genes (268): SERPINE1 PTPRU FOSL1 PIDD1 SUGCT MYLK ABCA12 PHACTR3 CSTA ACTA2 NF2 TSPAN11 NTPCR SCN4B ITGA6 FLRT2 PSTPIP2 ALOX5 PANK1 CCDC51 ARC CDKN1A DHRS3 IVL GASK1B TSKU MCM5 PLEKHF1 INKA2 SDC4 RTKN2 TPD52 TIGAR ZMAT3 ST6GALNAC3 SP110 CD44 CDC27 COL13A1 TRIML2 MCC CYFIP2 RSPO3 SLC16A10 DRAM1 FOXP1 ORAI3 XPC GDF15 SLC1A3 RNASE7 MAD1L1 HLA-C TGFA NCAPD2 PLK3 ARHGEF3 GLRX OLFML2A BAX DUSP5 SYTL1 DCLK1 EBI3 SLC25A45 CTHRC1 ATF3 HSD17B3 PANK2 BHLHE40 MELK GLS2 PRKAB2 MBOAT1 ISCU EPN3 ADGRL3 RGMA PPP1R3C CCN2 PDE4C IP6K3 SCN2A CCND2 NLRP1 TP53INP1 ANXA4 COL7A1 SERTAD1 PDE2A TAFA2 CDIP1 CPE ASPA SULF2 ENC1 SLC52A1 MARCHF4 NKAIN4 IL17RB ITGA2 TSPAN10 EPHA5 CD82 INPP1 TSGA10 EMP1 GADD45A BTG1 PCDH7 IGFBP7 IMPA2 PPFIBP1 SESN1 CA12 RBPMS2 FDXR MARCHF11 RGL1 VWCE AGAP1 PRICKLE1 NINJ1 RFX3 SLC12A4 ASTN2 NEGR1 ZNF561 NMU LMNB1 MAMDC4 TAB3 FAM13C ZBTB5 CORO2B ATG4A TRIAP1 CLDN1 TNFRSF10B PLCXD2 NADSYN1 BTG2 TMBIM1 TRIM22 RRAD GPR87 PARD6G NOX4 FGF1 RPS27L CES2 PTP4A1 FBXO22 CCDC90B CST5 PADI4 ANKRD30BL PRKAB1 TMT1B TEX9 CPEB4 CDH10 DOCK8 DGKA GPX1 ST6GALNAC5 PGF ANKRD1 ACSL6 ANKRA2 ASCC3 SLC2A12 SLC9A1 CSGALNACT1 PLCL2 MDM2 CYRIA RNF19B SUSD6 RFTN1 MID1 TAP1 GPR137C FUCA1 CRISPLD1 NAV3 ARHGAP18 TMEM68 FOXD2 ADA GRHL3 GSK3B DDB2 NEFL HLA-B BLOC1S2 SERPINB5 LDLRAD4 MICAL2 PDLIM4 BMP7 ACYP2 TNFAIP8 APOBEC3C MIMS2 BLCAP SEMA3E TRIM35 KLHL13 TM7SF3 TIMM21 C10orf88 TMEM200A KIF15 FBXW7 CPSF4 CERS5 FAS FHL2 CPEB2 KITLG APBB2 BBC3 BNC2 AK3 ZNF367 THSD7B DYRK3 PAPLN CAVIN2 DNAI3 TMEM100 NTM FBXO32 PDLIM1 RRM2B CCP110 SFN DDR1 NECTIN4 IGDCC4 LPXN TP53I3 KRT15 E2F8 DUSP14 RASAL2 LAPTM5 DNMBP SRSF8 MAST4 GNAI1 SEMA3B MAP3K20 ICAM4 POLH ZNF608 GPHN TLR3 RAD51C ATAD2 EPHA2 CMBL TRIM38 PTPRE PPM1D SCIN ARSI

Column: supp_gkt504_nar-00620-v-2013-File011.xlsx-COMMON_p53_targets-p53_direct_target_genes_from_Menendez_et_al_that_are_in_common_with_the_following_studies
Caption: Supplementary Data
Genes (35): EPHA2 MDM2 GADD45A DUSP5 TNFRSF10B BBC3 TIGAR TGFA BTG2 BAX TRIAP1 DDR1 PRKAB1 PIDD1 TRIM22 RPS27L FDXR DDB2 TAP1 CD82 RRM2B PLK3 SERPINB5 TP53INP1 ACTA2 SERPINE1 SESN1 GPX1 FAS GDF15 SFN ATF3 CDKN1A TP53I3 MAD1L1

Column: supp_gkt504_nar-00620-v-2013-File011.xlsx-COMMON_p53_targets-Unnamed_15
Caption: Supplementary Data
Genes (22): ASTN2 DDB2 RRM2B KITLG RRAD TGFA XPC GNAI1 CDKN1A PTPRE NAV3 PPFIBP1 NMU TNFAIP8 RPS27L TRIM22 TNFRSF10B ATF3 BAX PCDH7 GADD45A PSTPIP2

Column: supp_gkt504_nar-00620-v-2013-File011.xlsx-COMMON_p53_targets-Unnamed_16
Caption: Supplementary Data
Genes (85): ARHGEF3 BTG2 SP110 FUCA1 GDF15 ANKRD1 GPHN TM7SF3 FAS C10orf88 SCN2A DYRK3 PADI4 SESN1 ATG4A TNFRSF10B BLOC1S2 RNASE7 FBXW7 KITLG MAP3K20 PLK3 ANKRA2 SUSD6 SERPINB5 TRIAP1 TGFA PCDH7 PIDD1 TRIM22 PLEKHF1 CPE DHRS3 ASCC3 NF2 ZMAT3 TEX9 NECTIN4 NTPCR MDM2 POLH TP53INP1 MELK LAPTM5 APBB2 NINJ1 NEFL CLDN1 CCDC51 ITGA2 SLC12A4 ENC1 HSD17B3 TRIM38 ORAI3 TSKU NEGR1 TMEM68 RPS27L GPR87 PTPRU FBXO32 ALOX5 GADD45A XPC CERS5 ATF3 CYRIA PPM1D MAD1L1 CPEB4 TIGAR TLR3 CDKN1A DDB2 FBXO22 BTG1 RRM2B PPP1R3C NKAIN4 ABCA12 SERTAD1 PGF PSTPIP2 FAM13C

Column: supp_gkt504_nar-00620-v-2013-File011.xlsx-COMMON_p53_targets-Unnamed_17
Caption: Supplementary Data
Genes (53): GADD45A CMBL SESN1 DGKA ZMAT3 PRKAB1 CCDC90B PLK3 TNFAIP8 PPM1D SERPINB5 TRIAP1 SERTAD1 AK3 MIMS2 CERS5 SFN RPS27L TP53I3 PDLIM1 PRKAB2 PANK1 BAX ASTN2 SULF2 VWCE DDB2 TIGAR FBXO22 NTPCR ATAD2 MDM2 GPHN BBC3 NINJ1 ORAI3 FOSL1 FAS TP53INP1 KRT15 XPC ANKRA2 CDKN1A RRM2B TNFRSF10B GDF15 PGF ZNF561 PIDD1 BTG2 INKA2 ISCU GPR87
